Paper: PMC11993633
Gene lists read by software from the paper's tables and supplementary files (Rummagene). Names were converted to human gene symbols, whatever the organism studied; row order is not kept.

Column: 41598_2025_Article_93685.nxml-Table_1-Gene_name
Genes (12): SORL1, WAS, ICAM3, SLC7A5, PPBP, RBX1, LCP1, SELL, S100A4, ITGB2, WASF2, APBB1IP
